Gene lists read by software from the paper's tables and supplementary files (Rummagene). Names were converted to human gene symbols, whatever the organism studied; row order is not kept.

Genes (843): ACADM, PNRC1, CCL19, MAP1LC3B, ALB, FYB2, EFHD1, SLC22A12, ARHGAP29, SLC16A3, TRAM2, RHCG, PEX11A, GHDC, MXD1, YBX3, IL11RA, NPEPL1, DDIT3, MYLIP, NAB2, RHOV, KCNC4, PER1, JUN, SPTBN2, CALML3, RALYL, ITGB3, RGS1, DUSP1, SLC25A42, ADAM9, METRN, KCNE3, PRKRIP1, S100A1, LAP3, SEMA6B, PNKP, MTHFD2, PITPNM1, CXCR4, EID3, SERPINH1, CASR, PCYOX1, AFP, NHERF4, KRT18, ALDH3B1, CRACR2B, UGT2B7, CA10, ALDH4A1, CD109, ACAT2, ANKRD37, HOXC10, NTRK2, BIRC3, CNOT12, HAAO, MT-CO2, SEMA3F, TYMP, RIDA, CFAP68, SLC2A3, HSPB1, PTN, SLC23A1, ICAM1, MT-CO1, TGIF1, FPGS, PNMA2, ACTR3C, SLC5A11, CYP3A7, CELSR1, IPO4, SLFN11, OXER1, RAB11FIP1, NEURL2, CDH6, HMGCS2, DAO, BPGM, SOSTDC1, METTL27, IGIP, STAC2, MID1, TTLL7, DPF3, SLITRK4, TTC36, CEBPD, ALDOB, DNAJB4, BMF, SPON2, GPRC5A, CD69, HMOX1, SORCS1, XBP1, OLFM4, RIPK4, TSPOAP1, GATM, TNFSF10, PLEKHA4, APOC3, TMT1A, ALDH3A2, AFM, PSEN2, LRP5, PUM3, DYRK3, ALDH2, RNF150, NUPR1, AGTR1, MYORG, HAPLN3, A4GALT, SLC23A3, ABCA10, TNFAIP2, EPHX1, THBS2, TNFAIP1, NFKBIA, MAP7D2, PPP1R15B, PLCL1, PRSS23, CXCL8, ZNF385B, KLF8, C1QTNF7, GGH, ASB15, TSPAN7, DEPP1, COL1A1, ECM2, SLC7A9, MVP, GALM, SUSD4, NREP, DEDD2, ZNF622, RELB, PPARA, LDHD, EPB41L4B, SLC60A1, PPP1R3B, ARID5A, LRG1, RASGEF1B, MCL1, ADGRV1, PTPRO, COLEC11, TRPS1, REG3G, ARHGAP4, KLK7, GLDC, SLC5A9, TKFC, HSPA5, SSTR2, GPR155, RBP7, GAD1, RRAD, TM4SF18, S100A13, DCUN1D3, THY1, TCP1, KRT8, VCAN, SLC7A13, GPX2, ZFAND2A, MVK, AGXT, RNF170, RFX3, CUBN, ALAD, GBA3, LINGO1, CKS2, NPR3, CDK2, STING1, NABP1, ABHD6, NEB, RNLS, PDK2, SOCS3, EGF, RGS16, SLC22A8, PARP9, FTCD, IL32, TM7SF3, CACNA1D, MAP3K8, GDF15, PLG, SLC13A1, DCXR, PELI1, SLC34A3, CTSV, MCRIP1, GNAI1, APOL1, CYP4A11, HS3ST1, ADGRE2, MT-ND3, STAP1, SQLE, RIPK2, PDGFC, SLC51A, RND3, HOMER3, ECHDC3, CH25H, EPHX2, PIGP, KDM2A, ARMC5, RHOB, PRLR, ANKS1B, TSKU, TSPYL2, C1RL, FBLN5, PODXL, C11orf24, SNX10, HNF4G, TMEM132A, RBP5, CASP4, GRIN2A, GRHPR, DHDH, SLC39A5, ZNF266, NEURL3, CIMAP1B, FGG, MTRF1L, TIMP1, XPNPEP2, TMC6, ITPRIP, GLYATL1, JMJD6, TSTD2, ZFP36, ERBB4, MTTP, CHN2, TSEN54, SLC39A14, EDN1, ID2, TFEB, PALM, CD83, SLC35F6, PLN, PID1, GADD45B, PLEKHG2, BBC3, SLC5A2, BHMT, FMO5, RND1, ALDH5A1, HELB, CITED2, ZFP36L1, CHORDC1, GALNT16, SUSD2, HSPD1, ARL4D, GGACT, ASS1, CYP4F2, SYNDIG1, MAB21L4, OLFML3, TUBA1A, SARDH, UGT1A1, SLC20A1, HNF4A, HYPK, SLC25A25, SLC22A6, CRYAB, AGXT2, CPNE6, PLCE1, ADCY4, SERPINB1, GBP3, CCL21, NUAK2, RGS14, ZYG11A, AHSA1, FAM89A, RNF212B, UPB1, JUNB, SUGCT, BTG2, TRIL, ABAT, ZNF331, SLC45A3, KNG1, FLOT2, BCO2, PPM1N, CTNNBIP1, FGF7, SMIM24, ZNF33B, ABHD11, MME, ANXA1, ALPK2, FDFT1, TMEM174, NHSL2, PPP1R15A, STEAP4, CAV1, HAVCR2, MPI, CALCA, NAMPT, H1-2, TNFSF9, FOSB, CBR4, RARRES1, GLA, TIPARP, KCNMB4, MRPL18, APOH, FGFR2, SYNE2, SLC33A1, ICAM5, H2AC6, TAF1D, ZNF37A, EGR1, ALAS1, UNC5CL, PPP1R16B, BMP1, PHACTR1, IFIT2, IGFBP3, TYSND1, TNNT2, RPL22L1, EHBP1L1, TIFA, INSIG1, NAGS, HRG, SELENOP, G6PC1, PAH, HIF1A, PPM1L, TPRN, ADORA1, IRF1, B3GALNT1, NFIL3, SLC27A2, REEP6, ARMC7, INMT, SLC16A12, APOL2, FCN3, SELE, PDE10A, HUNK, ALLC, RUNX1, IL17RB, MAN1C1, NEO1, CCND1, TRPM3, SREBF1, SERTAD3, GC, CYGB, CYP4F3, GIMAP8, FAM50A, SEMA6C, MT-ND5, SLC6A8, PDZD2, PLAU, AP3M2, LDLR, RUSF1, SCD5, ARFGAP1, FOS, MRO, RNF122, C11orf96, NCAPH2, MUC13, CTSD, ZNF891, KLF2, FBXO21, GLYAT, ZFAT, GSTA2, DNAJB11, HADH, OLFML2A, FGA, SDC1, MFSD2A, RSRC2, MLF1, RIGI, HILPDA, AHNAK2, HSP90B1, CXCL9, AMN, TARBP2, ISG15, ZBTB10, ABHD10, CSMD1, SOD2, REG1A, PHACTR3, KLHL3, ELF3, RASSF6, L3MBTL4, AHR, BCL6, HECW1, PGGHG, PTGS2, CD82, UGCG, POSTN, PMM2, PCSK1N, SAT1, RAB15, PCK2, PCP4, SLC2A5, TSPAN1, CAPS2, ADGRG1, TNFAIP3, TMT1B, HSP90AA1, PTER, STRIT1, KLKB1, IFNAR2, TMEM168, IER5, KCP, IDI1, ADAMTS9, ALDH1A3, SLC30A8, LPAR6, GOLGA7, HSPA2, HSPA8, ACE2, ZNF844, PPFIBP2, MAD2L2, CGAS, FAM20A, ABRACL, IDH1, PDXP, APOLD1, TMEM54, STAB1, CNTN1, HAS2, PRRX1, DUSP10, C10orf67, CXCL3, TREH, SUSD3, NQO2, TTLL6, CITED4, OTOGL, FOLR1, ARSF, DIO1, ESPN, CR2, CLDN2, SPRY1, IYD, TSPAN8, HSP90AB1, ATF3, TNFRSF10D, AGPAT3, TGM2, VWF, SLC16A5, ASPDH, DUSP23, CYFIP2, PHAF1, AASDHPPT, ICAM4, RGS3, STAT2, ZDHHC11, ACOX2, IRF5, VCAM1, ADH6, TFEC, TMTC2, TRA2B, KLF6, FMO1, HMGCS1, MT1G, FAXDC2, C1R, DHCR7, OAS3, RBP4, SAMD11, IDNK, CLMP, AQP1, SLC25A10, ADM, GARIN4, CNTN4, DNASE1L3, C3, PGPEP1, FRMD3, RIPOR3, MACROD1, NKAIN4, ACKR1, THSD4, SETD1B, SPOCK1, TM4SF5, PTPRB, GPC3, IFFO2, DNAJC4, ADPRS, C5AR1, BSND, ITGAV, CKB, HSPB2, PIGR, SOCS1, COA8, TMEM220, RNF152, ASPN, SLCO2B1, SPP1, ITM2A, ALDH6A1, APOL6, CLDN16, SLC26A6, RORA, GCNT3, WTAP, IL33R, STAT3, DBI, SLC16A9, CXCL2, ECRG4, TSC22D3, CEMIP2, RNF213, FAM151A, CHRNA4, SLC12A6, PRR14, DNAJA4, GRAMD1B, GJB1, ENPP6, SSPN, ACSM3, WDR41, CMBL, FASN, COL15A1, CHRM3, KLK1, EHHADH, AHCY, NRXN2, ATP6V0E2, C1QL1, NNMT, SIRT5, SLC6A19, HAO2, PANK1, CSF1, NICOL1, AQP6, RASD1, DNMT1, GPD1, NEGR1, TSSC4, GALNT15, ERICH4, PNPLA3, ACAA1, HIBADH, MPST, FAM193B, CYP2B6, DHRS3, DNAJA1, LHX4, MIOX, TRPV4, DDC, PIGA, NR1D1, NR1I3, ESRRB, BDH2, CASP3, KYNU, MT-ATP6, NPHS2, AMY2B, ACBD4, LETM2, NT5DC2, DUSP5, ATRNL1, SMPD1, C1S, PLTP, PSD4, NFIA, GBP1, CYP4A22, SPATS2, NLRC5, TNIP2, SLC22A2, GPR183, GIPC2, NFKB2, NFKBIZ, ACE, MUC1, TRERF1, WFDC2, LTF, KLF4, GBP2, PTPN1, CLRN3, TGFB3, HOXC4, CHGB, RIPK3, NFKBIE, VDR, PLK2, SOX9, H2AX, PCK1, CFAP251, PROZ, UQCC4, POLD3, NMRK1, KLHDC7B, KLHL25, NT5DC3, GSTA1, PPID, JAK3, HPD, TBC1D13, PRODH2, ENTPD5, MVD, LRATD1, NEDD9, CCNL1, CLDN3, CFHR1, LMO3, CES3, FBP1, DMGDH, BPHL, PARP8, AZGP1, INAFM1, PI15, TKT, C2CD4A, GPX1, MOB4, SRSF7, ETFB, STAT1, PTGES, PBLD, RAB20, CCDC9, PALM2AKAP2, PLAAT4, UPP2, CFI, LIMK2, COBL, FMO4, ACOT1, FOXJ1, MINDY4, CASTOR1, DHX37, ABHD14A, BHLHE40, TNFSF14, STRA6, ADIRF, NMB, XYLB, MTURN, MMP14, PUDP, CCL11, CLU, LRRC28, MT-ND4L, NFATC2, PAPPA, FPGT-TNNI3K, EIF1AY, A1CF, ANKRD13D, ACY1, IER2, CSRNP1, TAMALIN, SLC12A3, MPZL3, ETV6, SLC22A7, GPT, CHRD, CDC25B, CARHSP1, MAOB, NR0B2, DENND3, NR1H4, PIPOX, C2CD4B, FZD4, KRT19, MMP7, LRRC8D, LRRTM2, ZNF684, AKR7A3, CXCL1, ABCD3, ARHGEF6, PCDH17, ADAMTS1, TMEM82, AGMAT, LRRN2, MYOM3, H1-10
Column: mmc2.xlsx-Sig_DEGslongischemia_vs_shortis-Significantly_regulated_genes_in_long_ischemia_in_comparison_to_short_ischemia_FC_1_5_n_977
Caption: across groups (up = 478, down = 376, fold change: 1.5, q < 0.05) (**Table S1**)  Table S1. Supplemental Table S1 comprises a list of differentially expressed genes between living and deceased donors (These Data are related to Figure 1.)

Paper: PMC10585402
